Paper: PMC10647927
Source: Rummagene, which extracts columns of genes from supplementary tables. Genes are given as human symbols even where the study used another organism, and not in the table's order.

Column: DataSheet_1.docx-0-GeneName
Caption: to transcripts upregulated >4-fold post maturation, more than 70 KEGG pathways were identified ( **Supplementary Figure 1A**)  Click here for additional data file
Genes (74): ACTG1, ID3, CTHRC1, GNG2, B4GALT5, GAL, TMEM97, LGALS1, HMGCR, ACTC1, PLCL2, TNFSF18, RAB11A, SEMA6D, DHCR7, PTPRN, FADS2, CD109, SQLE, MMP9, PDGFRA, IDI1, GPRC5A, CRYBG1, HMGCS1, FLNB, ACLY, MT1E, S100A10, SHTN1, SERPINA11, GSTM1, CYP51A1, MSX1, LPIN1, SRGN, PDK3, TM4SF1, LXN, MVD, CLDN1, PALMD, ID1, CSRP3, ANKRD1, PRG4, TM7SF2, WASF1, IL4R, LIPE, INSIG1, PHLDA1, FDFT1, RAMP1, MFSD2A, CSTB, FASN, S100A2, MAP7D2, QPRT, FGF2, SLCO2B1, LDLR, LSS, MSMO1, PTGIS, NTS, ACTA1, TPD52L1, FDPS, NCAM1, DPYSL3, NSDHL, ACAT2

Column: DataSheet_1.docx-2-GeneName
Caption: to transcripts upregulated >4-fold post maturation, more than 70 KEGG pathways were identified ( **Supplementary Figure 1A**)  Click here for additional data file
Genes (15): PDGFRA, RSAD2, CD36, GAL, SGK1, AKAP12, IGFBP5, IFIH1, CSRP3, DKK3, DSG2, PARP14, ANXA6, GNAT3, ODF2L
